Paper: PMC5654982
Gene lists read by software from the paper's tables and supplementary files (Rummagene). Names were converted to human gene symbols, whatever the organism studied; row order is not kept.

Column: 41598_2017_14222_MOESM4_ESM.xlsx-Feuil1-Table_S4_Top_200_cytoplasmic_proteins_associated_with_cyclin_D1_in_JeKo1_cells
Caption: on the 200 proteins associated with cyclin D1 with the highest peptide coverage (Table **S4**)  Table S4
Genes (192): BBOX1, FABP5, CCT8, IMPDH2, RACK1, LGALS1, FKBP3, BOLA2, GNL3L, SOD1, HSPD1, PCMT1, RAC1, JUP, HSP90AA1, CYCS, TBL3, CCT6A, PGAM1, GPATCH4, STAU1, ALDOA, PEBP1, MTREX, DNAJC9, MIF, PDCD4, CDC5L, CAP1, STMN1, TPT1, CALML3, ARPC3, PRDX2, CCT5, RHOA, ARHGDIA, CAPZB, STRAP, PTPN6, RCC2, PAICS, ARL3, CKAP5, LDHA, CCN6, ABCF1, TUBA1B, CHLSN, GLO1, SPTAN1, NME2, HSPB1, TALDO1, SEPTIN6, IQGAP1, HADH, TPI1, PPP1CB, ACTR3, NAA15, YWHAG, MDH2, MYH9, HSP90AB1, APRT, RTCB, COMMD3, SH3BGRL, PGK1, KHDRBS1, MZB1, CORO1A, SEPTIN7, HSPE1, YWHAE, FXR2, RAB7A, SKP1, ARPC5L, SND1, PRDX3, HMGB1, GDI2, HSPA8, PRDX6, PPIF, PGD, GRWD1, PRPF19, PIN1, AHCYL1, ABCF2, PABPC4, ANXA2, MYL12A, EXOSC10, ARHGEF2, RANBP1, DIMT1, MSN, GAPDH, LDHB, TAGLN2, CLTC, TXNRD1, DRG1, TBCA, HSPA9, GSTP1, CNOT9, RAN, CDKN2A, PFDN5, PDIA6, BAG2, SERBP1, S100A3, YWHAH, G3BP2, LCP1, YWHAZ, PTGES3, RAB1B, HSPA4L, CDKN2AIP, HSPA5, TXNDC17, TRIR, PRDX1, TUBA1A, ANXA5, HYPK, TUBB3, CRKL, PRDX5, EHD1, PDLIM1, ARHGDIB, CSNK2A1, DNPH1, TCP1, TCL1A, PPP1CA, EXOSC6, BUB3, COTL1, DHFR, CCT4, HSPH1, MPHOSPH6, STIP1, RGS10, PPIA, YWHAB, EXOSC9, CCT2, CFL1, PPIB, FKBP4, CAPZA1, SPTBN1, PKM, TUBB, ACTC1, BYSL, ATIC, NTPCR, PFN1, SHMT2, MYL6, TSLIG3A, DCTPP1, RAB5C, ACTB, MAGEB2, VCP, MTHFD1, PRMT1, ABCE1, ARPC4, CDK4, NMT1, MAPRE1, CCT3, LLPH, KPNA2, NAA50, ENO1, RAB1A, CSNK1A1, CCND1
